Paper: PMC11995667
Gene lists read by software from the paper's tables and supplementary files (Rummagene). Names were converted to human gene symbols, whatever the organism studied; row order is not kept.

Column: 13073_2025_1463_MOESM1_ESM.pdf-0-Gene_symbol
Genes (6): BRF2 IKBKB LAT2 SSC4D TEX15 TM2D2
